Gene lists read by software from the paper's tables and supplementary files (Rummagene). Names were converted to human gene symbols, whatever the organism studied; row order is not kept.

Genes (83): BCOR, ACAN, TUBB8, PIK3R5, KIT, ELMO2, WDR87, SLC22A16, OR4C3, ATP1A2, LECT2, HOXB1, SLC35D4, NF1, CDH24, C9orf57, VWF, JPH2, ABCA2, PRKRA, HOXA1, FASTKD4, ELL, FAM20B, PCSK5, ANKRD26, PRAMEF4, CLEC18B, LAMA4, PHOX2A, NARS2, ZNF764, FAM53A, SBK3, GFPT1, MSRB2, FCGBP, TLE4, SMCHD1, EGFR, MYLK, NCAN, NOX4, SIRPG, COL11A2, TENM3, POTEJ, DSPP, MYCBPAP, CLCNKA, TTN, API5, NBPF8, GPR50, ADAMTS2, GOLGA6L2, NPHS1, CRHBP, IRF5, SCN5A, NMBR, SLFN12L, ANKRD36C, ATP8B3, NCKAP1L, LCE1F, CHAT, GOLGA6L22, LILRB3, SACK1H, EEF2, CAPN11, AK7, SZT2, CEP164, OR5T1, NBPF12, INSM2, PLCZ1, PAPPA2, GOLGA6L1, HLA-DRB5, CDH7
Column: oncotarget-09-19469-s002.doc-0-Gene_ID
Caption: TIL/7 days per peptide for the five patients with GBM is also presented in **Supplementary Table 1**

Genes (25): MYLK, FAM20B, PAPPA2, ABCA2, SLC35D4, CDH7, HOXA1, PRKRA, INSM2, DSPP, NF1, ATP8B3, GOLGA6L1, LCE1F, NCAN, C9orf57, GPR50, GOLGA6L2, OR4C3, ATP1A2, POTEJ, GOLGA6L22, LILRB3, TTN, ELL
Column: oncotarget-09-19469.nxml--TNF-α
Caption: stronger than the corresponding wildtype peptide were selected and listed in a table (Table **3**)  List of mutated peptides with promising neoepitope characteristicsSequencePAPPA2NF1ATP8B3HOXA1OR4C3FAM20BINSM2GOLGA6L22TMEM241POTEJPRKRAC9orf57LILRB3MYLKABCA2ATP1A2LINC00273CDH7ELLNCANTTNGPR50LCE1FGOLGA6L1GOLGA6L2LOC645752DSPP

Paper: PMC5929402
